Paper: PMC9603755
Source: Rummagene, which extracts columns of genes from supplementary tables. Genes are given as human symbols even where the study used another organism, and not in the table's order.

Column: Table_1.docx-0-Gene
Caption: germline mutation in the SUFU gene (NM_016169:exon3:c.C436T:p.R146X), with a mutation frequency of 97.3% ( **Supplementary Table 1**)  Click here for additional data file
Genes (13): TNFRSF14, NF1, FAT1, SUFU, PIK3CA, PPP4R2, PTPN11, SLFN11, HSP90AA1, PRF1, KMT2C, PRKCA, TAL1
